Source: Rummagene, which extracts columns of genes from supplementary tables. Genes are given as human symbols even where the study used another organism, and not in the table's order.

Genes (21): MEFV MID1 MID2 PML TRIM11 TRIM15 TRIM21 TRIM22 TRIM25 TRIM26 TRIM27 TRIM28 TRIM31 TRIM32 TRIM34 TRIM38 TRIM5 TRIM62 TRIM63 TRIM68 TRIM8
Column: v1.xml-Table_2-Gene

Genes (8): MEFV MID1 MID2 PML TRIM21 TRIM28 TRIM63 TRIM68
Column: v1.xml-Table_2-Alias

Paper: PMC3433745
